Paper: PMC10071671
Source: Rummagene, which extracts columns of genes from supplementary tables. Genes are given as human symbols even where the study used another organism, and not in the table's order.

Column: 13048_2023_Article_1119.nxml--Gene
Caption: variants of uncertain significance, including six novel missense variants, that were located in BRCA2 (**3**)  Rare missense substitutions of different DNA repair genesdbSNPATMBRCA2MRE11MSH6MUTYHNBNPALB2
Genes (7): ATM BRCA2 MRE11 MSH6 MUTYH NBN PALB2
